Paper: PMC7324605
Gene lists read by software from the paper's tables and supplementary files (Rummagene). Names were converted to human gene symbols, whatever the organism studied; row order is not kept.

Column: 41598_2020_Article_67432.nxml--Biomarker
Caption: isolated from skin biopsies from these clinical forms using a pre-defined nanostring panel (Table **1**)  mRNA expression of polyamine synthetic pathways biomarkers in patient lesions with Tegumentary LeishmaniasisARG1ODC1CAT2ACAT2BSAT1SMSaSRMOAZ1PAOX
Genes (7): ARG1 OAZ1 ODC1 PAOX SAT1 SMS SRM
